Paper: PMC6028393
Source: Rummagene, which extracts columns of genes from supplementary tables. Genes are given as human symbols even where the study used another organism, and not in the table's order.

Column: 41598_2018_Article_28220.nxml--Symbol
Caption: expressed proteins in the hyperoxia-exposed mice and corresponding gene expressions are shown in Table **5**  The Top Upstream Regulators in the Hyperoxia-Exposed Mice by Ingenuity Pathway Analysis (n = 5–6 per group, P vs. Air group)Top Upstream Regulators Using ProteomicsMAPTRICTORAPPPSEN1MYCTop Upstream Regulators Using TranscriptomicsCREB1ForskolinCa2+BDKRB1PDYN
Genes (8): MYC, CREB1, PSEN1, MAPT, APP, BDKRB1, PDYN, RICTOR
